Paper: PMC7377034
Source: Rummagene, which extracts columns of genes from supplementary tables. Genes are given as human symbols even where the study used another organism, and not in the table's order.

Column: ol-20-02-1201.nxml--Gene_symbol
Caption: and 6, respectively. The chromosome regions of upregulated and downregulated DEGs are listed in **Table VI**  Differentially expressed genes with |logFC|>2 and their chromosome regionsMMP1SPP1FN1COL1A2KRT4TGM3MALSPINK5KRT13ENDOUSLURP1HOPXCRISP3IL1RNPPL
Genes (15): MMP1, TGM3, IL1RN, FN1, SPINK5, CRISP3, COL1A2, ENDOU, HOPX, PPL, KRT13, KRT4, SPP1, MAL, SLURP1
